Paper: PMC12419328
Source: Rummagene, which extracts columns of genes from supplementary tables. Genes are given as human symbols even where the study used another organism, and not in the table's order.

Column: medi-104-e44243.nxml-Table_1-Target
Genes (6): CCL2, IL4, IL6, MMP9, TGFB1, TNF
